Paper: PMC10724066
Source: Rummagene, which extracts columns of genes from supplementary tables. Genes are given as human symbols even where the study used another organism, and not in the table's order.

Column: 43587_2023_521_MOESM3_ESM.xlsx-Fig_1f-DEGs_fasting_adjP-value_0_05; 43587_2023_521_MOESM7_ESM.xlsx-Fig_4f-Fasting_genes
Caption: **Source data**  Fig. 1 Statistical source data
Genes (1389): AACS, AATF, ABAT, ABCB11, ABCB6, ABCD3, ABCE1, ABCF1, ABCF2, ABHD16A, ABHD5, ABRACL, ACACA, ACACB, ACADM, ACBD3, ACKR5, ACLY, ACO1, ACO2, ACOX1, ACOX3, ACP1, ACP6, ACSBG2, ACVR1B, ACY1, ADAM22, ADAM32, ADAMTS1, ADAMTS16, ADAMTS18, ADD1, ADK, ADM2, ADRM1, AEBP1, AFG2B, AGBL5, AGL, AGPAT3, AGPAT5, AGPS, AGTPBP1, AHCY, AHNAK, AIDA, AIFM1, AK2, AKAP13, ALAS1, ALDH1L2, ALDH2, ALDH4A1, ALDH6A1, ALDH7A1, ALDH8A1, ALG14, ALG2, ALG3, ALG5, ALG8, ALPK1, AMD1, AMDHD1, AMER2, AMMECR1, AMT, ANGEL1, ANKIB1, ANKLE2, ANKMY2, ANKRD11, ANKRD27, ANKRD6, ANKRD63, ANKZF1, ANXA1, ANXA4, AP1B1, AP1G1, AP1M2, AP1S1, AP4B1, AP4M1, AP5Z1, APC2, APMAP, ARAF, ARAP1, ARCN1, ARF1, ARFGAP1, ARFGAP2, ARFGAP3, ARHGAP21, ARHGAP9, ARHGEF12, ARHGEF26, ARHGEF9, ARID3B, ARID4B, ARID5B, ARL1, ARL16, ARL6IP1, ARL6IP6, ARRDC3, ASAH1, ASAH2, ASMTL, ASNS, ASPA, ASPG, ASPH, ASPHD2, ASXL2, ATAD1, ATAD3A, ATF6B, ATG14, ATG2A, ATG2B, ATOH8, ATOX1, ATP10A, ATP11B, ATP13A1, ATP1B1, ATP5F1B, ATP5F1C, ATP5F1D, ATP5F1E, ATP5IF1, ATP5MC3, ATP5MF, ATP5MK, ATP5PB, ATP5PD, ATP5PF, ATP5PO, ATP6V0A2, ATP9A, ATPAF2, ATRNL1, ATXN7, ATXN7L1, AURKAIP1, AXL, B4GALT7, BACE1, BAZ2B, BCKDHA, BCKDHB, BDH2, BET1, BLTP3A, BMP1, BMP4, BMPR1B, BRAF, BRD3, BROX, BSCL2, BSG, BTBD8, C1GALT1C1, C1QBP, C2CD3, CA4, CAB39L, CACHD1, CAD, CANX, CAP2, CAPG, CAPNS1, CAPRIN1, CASP6, CAST, CAT, CAV1, CAVIN1, CCDC134, CCDC167, CCDC43, CCDC47, CCDC50, CCDC88B, CCDC88C, CCN4, CCND1, CCNDBP1, CCNK, CCNP, CCT6A, CCT7, CD164, CD276, CD36, CDC42EP5, CDH15, CDK4, CDK5RAP2, CDK5RAP3, CDK8, CDK9, CDKAL1, CDO1, CEBPA, CELF5, CEMIP2, CEP192, CEP290, CEP350, CEP43, CERCAM, CERS2, CFAP210, CFAP43, CFL1, CFL2, CHCHD2, CHCHD5, CHDH, CHID1, CHP1, CHPT1, CHRNA2, CHSY1, CHURC1, CIAO1, CIRBP, CKAP4, CLCN6, CLDN1, CLGN, CLK2, CLPTM1, CLPTM1L, CLTA, CLTC, CLU, CLUH, CMBL, CMC1, CMPK1, CMTM7, CNBP, CNDP2, CNIH1, CNP, CNTN1, COG8, COL1A2, COL6A1, COL6A2, COMT, COPA, COPB1, COPB2, COPE, COPZ1, COQ3, COQ4, COQ9, CPA1, CPB1, CPEB1, CPEB4, CPO, CPT1B, CPTP, CRAMP1, CRBN, CREBRF, CRELD2, CRIM1, CROCC, CRTAP, CRTC1, CRTC3, CRY1, CRYL1, CRYZ, CS, CTH, CTNNA1, CTNNB1, CTNND1, CUL5, DAD1, DAO, DAPK2, DAXX, DAZAP1, DBT, DCAF8, DDOST, DDRGK1, DDX10, DDX17, DDX24, DDX3X, DECR1, DECR2, DEDD2, DEF8, DENND1B, DENND4B, DERA, DERL1, DERL2, DESI1, DGAT2, DGKI, DHCR24, DHCR7, DHDDS, DHDH, DHRS12, DHTKD1, DHX30, DICER1, DISP2, DKC1, DLAT, DLD, DLST, DMAP1, DMGDH, DNAJA2, DNAJA3, DNAJB11, DNAJB4, DNAJB5, DNAJC17, DNAJC2, DNAJC3, DNAJC5G, DOCK10, DOLK, DOP1B, DPAGT1, DPEP1, DPM1, DQX1, DRG2, DSE, DYNC2H1, DYRK3, DZIP1, EBAG9, EBI3, EBP, EBPL, ECHS1, ECSIT, EDC3, EDEM1, EEF1G, EEIG1, EFEMP2, EGR1, EIF2S2, EIF3J, EIF4A2, EIF4E2, EIF4G1, EIF5, EIF5A, EIF5B, ELL2, ELOF1, ELOVL5, EMC1, EMC10, EMC6, EME2, EMP1, EMSY, ENDOU, ENO1, ENTPD4, EP300, EPB41, EPB41L5, EPDR1, EPG5, EPPK1, EPRS1, ERAL1, ERGIC1, ERGIC3, ERICH1, ERO1B, ERP27, ERP44, ESD, ESYT1, ETF1, ETFB, ETNPPL, ETV1, EWSR1, EXD1, EXOC5, EXOC7, EXOSC6, FABP2, FABP6, FAH, FAM114A1, FAM234A, FARSA, FASN, FASTKD4, FAU, FBLIM1, FBN3, FBXO25, FBXO32, FCHSD2, FDFT1, FDPS, FECH, FEV, FGF1, FGFR4, FH, FHL3, FICD, FITM2, FKBP11, FKBP2, FLAD1, FLCN, FLT1, FOSB, FOXRED1, FPGS, FRMPD1, FRY, FSCN1, FTO, FTSJ3, FUS, G3BP1, G6PC1, GAB1, GAB2, GAB3, GABPA, GADD45B, GADD45G, GADD45GIP1, GAK, GALM, GALNT5, GAMT, GAN, GANAB, GAPDH, GAREM2, GARRE1, GCAT, GCC2, GET4, GFM1, GGCX, GIGYF1, GIGYF2, GLG1, GLO1, GLRX, GLRX5, GMPPB, GNL3, GNMT, GNPNAT1, GOLGA5, GOLT1B, GOT2, GPAA1, GPATCH2L, GPCPD1, GPR146, GPR19, GPX8, GRPEL1, GSK3B, GSN, GSPT1, GSTZ1, GTF2IRD1, GTF3C2, GTPBP4, GXYLT2, H6PD, HAAO, HACD2, HACL2, HADHA, HADHB, HAO1, HDAC9, HDLBP, HEATR6, HEY1, HGD, HGSNAT, HHIPL1, HINT1, HLCS, HM13, HMBS, HMG20A, HNRNPA3, HNRNPU, HPDL, HRAS, HSD17B10, HSD17B4, HSD3B7, HSP90B1, HSPA13, HSPA5, HSPA9, HSPB7, HSPBAP1, HSPD1, HTATIP2, HYOU1, ICMT, IDH1, IDH3A, IDI1, IFT81, IGDCC3, IGFBP4, IGFLR1, IMMT, INPPL1, INSIG1, INTS5, IP6K2, IRF6, IRF7, IRS2, ISOC2, ITGA7, ITGB4, ITIH5, ITPKB, ITPR1, IVD, JARID2, JMY, KALRN, KANSL3, KAT6A, KAT6B, KCNQ4, KDM2A, KDM5B, KDM6A, KIAA1217, KIAA1671, KIAA2013, KIDINS220, KLF11, KLF12, KLHDC2, KLHL17, KLHL22, KLHL5, KLHL6, KMT2E, KPNA1, KRTCAP2, KRTCAP3, KTN1, LAMA2, LARP4, LARS1, LCAT, LCK, LCLAT1, LCP2, LCT, LDHB, LDLRAP1, LEF1, LENG9, LHFPL2, LHPP, LIAS, LIMA1, LIMCH1, LIMK2, LIN7A, LIPC, LLGL1, LMAN1, LMAN2, LMBRD2, LMNA, LNPEP, LPCAT3, LPL, LRCH4, LRIG1, LRIG2, LRIG3, LRP6, LRRC18, LRRC28, LRRC59, LRRIQ1, LTN1, LUM, LXN, LYPLA2, LYST, MADD, MAFB, MAGT1, MAML1, MAML3, MAN2A2, MAN2B2, MANF, MAP2K5, MAP3K15, MAP3K3, MAP4K5, MAPK10, MAPK6, MAST4, MAT2A, MAU2, MBOAT1, MCFD2, MDGA2, MDH2, MEAF6, MEAK7, MED13, MEF2C, MEOX1, MESD, METAP1, MFAP2, MGAT1, MGAT2, MGP, MGST3, MIA2, MIB2, MICAL2, MIDEAS, MIEN1, MIF, MIGA1, MIMS1, MINK1, MINPP1, MIOX, MLEC, MLLT10, MLXIP, MMP19, MMP2, MMUT, MNT, MPC1, MPDU1, MPHOSPH9, MPV17L2, MRC2, MRI1, MRM1, MRM3, MROH1, MRPL15, MRPL17, MRPL19, MRPL21, MRPL27, MRPL28, MRPL35, MRPL40, MRPL49, MRPL52, MRPL54, MRPL9, MRPS15, MRPS16, MRPS18C, MRPS21, MRPS22, MRPS25, MRPS33, MRPS34, MSMB, MSMO1, MSRA, MTDH, MTHFD1, MTHFD2, MTMR3, MTMR6, MTPN, MTRR, MTTP, MVK, MVP, MYADML2, MYDGF, MYO9B, MYSM1, N4BP1, N4BP2, NAAA, NALCN, NARF, NARS1, NAT9, NBR1, NCEH1, NCLN, NCOA1, NCOA2, NCOR2, NDUFA1, NDUFA10, NDUFA11, NDUFA12, NDUFA13, NDUFA2, NDUFA3, NDUFA5, NDUFA9, NDUFAB1, NDUFB11, NDUFB2, NDUFB3, NDUFB4, NDUFB5, NDUFB6, NDUFB8, NDUFS2, NDUFS3, NDUFS5, NDUFS7, NELFA, NFATC2IP, NFATC3, NFIL3, NID1, NID2, NIFK, NIM1K, NIPA1, NIPSNAP2, NKAIN1, NKTR, NKX2-3, NNT, NOL11, NOLC1, NOP2, NOP53, NOP56, NPC1L1, NSD3, NSDHL, NT5C2, NUAK1, NUCB2, NUFIP2, NXPE3, NYAP1, OAT, OCIAD1, ODC1, OGA, OGFOD1, OLFML1, OSER1, OST4, OSTC, OTOR, OXCT1, OXNAD1, P3H1, P3H3, P4HA2, P4HB, PACS1, PAK1, PALLD, PAX6, PCCA, PCCB, PCDH8, PCK1, PCK2, PCM1, PCMTD1, PCNX1, PCSK1, PCSK7, PCYT1A, PCYT2, PDCD2L, PDCD6, PDE1B, PDE7A, PDHA1, PDHB, PDIA3, PDIA4, PDIA5, PDIA6, PDK3, PDLIM4, PDXDC1, PECR, PELO, PER1, PERP, PEX3, PFDN1, PGGT1B, PGK1, PGLYRP2, PGM1, PGP, PGPEP1, PHACTR2, PHB1, PHB2, PHF21B, PHTF1, PHYHD1, PIGL, PIGM, PIGS, PIGV, PIK3R5, PIK3R6, PIN1, PIP4K2C, PIP4P1, PITPNC1, PLA1A, PLCB3, PLEC, PLEKHA3, PLEKHA7, PLIN2, PLIN5, PLPP5, PLSCR3, PLTP, PLXNC1, PMP22, POFUT1, POGLUT1, POLR3E, POU2F1, PPA1, PPAN, PPARA, PPFIBP1, PPIB, PPID, PPIG, PPIL1, PPM1D, PPP1R10, PPP1R12A, PPP1R13B, PPP1R14B, PPP1R21, PPP1R37, PPP2R2D, PPP5C, PPP6C, PPRC1, PRDX5, PREB, PRELID1, PREP, PREX1, PREX2, PRKAG1, PRKCSH, PRMT1, PRMT5, PROC, PRPS2, PRR13, PRRC1, PRRC2B, PRRT4, PRSS48, PSENEN, PSMD6, PSME4, PSPH, PTGER3, PTGES2, PTPRA, PTPRH, PURB, PUS7L, PXMP2, PXMP4, QSOX2, RAB11A, RAB12, RAB4A, RAB6A, RACK1, RADIL, RAI1, RALGAPA1, RANBP10, RAPGEF2, RASGEF1B, RBBP6, RBM15, RBP5, RCN3, RDH10, RENBP, RER1, RERE, RERGL, REST, RETREG2, REXO1, RFX1, RFX3, RFX5, RGR, RHOB, RHOT1, RICTOR, RIOK3, RIPK2, RMDN1, RMDN3, RNF121, RNF144A, RNF216, RNF24, RNF26, RNF44, RNLS, RO60, ROCK1, RPL10, RPL10A, RPL11, RPL12, RPL13, RPL13A, RPL14, RPL15, RPL17, RPL18, RPL18A, RPL22L1, RPL23, RPL23A, RPL24, RPL27, RPL27A, RPL28, RPL29, RPL30, RPL31, RPL32, RPL34, RPL35A, RPL36, RPL37, RPL37A, RPL39, RPL7, RPL9, RPLP0, RPLP1, RPN1, RPN2, RPS10, RPS11, RPS12, RPS13, RPS14, RPS15, RPS15A, RPS16, RPS17, RPS18, RPS19, RPS20, RPS21, RPS23, RPS24, RPS25, RPS27A, RPS28, RPS29, RPS3, RPS3A, RPS5, RPS7, RPS9, RRBP1, RRH, RSL1D1, RTCB, RTN1, RUFY2, RUNDC1, S100A14, SAMM50, SAR1B, SBF2, SC5D, SCCPDH, SCP2, SCYL1, SDF4, SDHB, SDHD, SDR16C5, SDR42E1, SEC11A, SEC13, SEC16A, SEC22B, SEC23IP, SEC24A, SEC24C, SEC31A, SEC61B, SEC61G, SEC62, SEL1L, SELENBP1, SELENOI, SELENON, SELENOP, SERPINC1, SERPINE2, SERPINH1, SETBP1, SETD1A, SFMBT1, SFT2D3, SFXN1, SFXN2, SGCG, SGK2, SGTB, SH2B3, SHMT1, SHMT2, SHQ1, SIGMAR1, SIK2, SIL1, SIN3A, SIRT5, SIX4, SLC10A3, SLC10A7, SLC11A2, SLC12A1, SLC12A4, SLC16A5, SLC17A9, SLC1A5, SLC25A10, SLC25A11, SLC25A24, SLC25A29, SLC25A3, SLC25A33, SLC25A35, SLC27A4, SLC27A6, SLC2A2, SLC2A6, SLC30A3, SLC30A5, SLC30A7, SLC31A1, SLC33A1, SLC35B1, SLC35B2, SLC35B4, SLC41A1, SLC60A2, SLC67A1, SLC6A6, SLC6A8, SLC75A1, SLC7A10, SLC9A8, SLIRP, SMAD7, SMARCA4, SMDT1, SMG6, SMG7, SMIM5, SMURF2, SMYD3, SNAP23, SND1, SNRPA, SNU13, SNW1, SNX19, SNX7, SOCS3, SOD1, SOD2, SOS1, SPARC, SPCS1, SPCS3, SPECC1, SPG11, SPINT1, SPPL2B, SPTBN1, SPTBN4, SQLE, SREBF1, SREBF2, SRI, SRP14, SRP68, SRP72, SRP9, SRPRA, SRPRB, SRPX, SRSF2, SSB, SSR1, SSR2, SSR3, SSR4, SSU72, ST18, STARD7, STARD9, STAT4, STK11IP, STRN3, STT3A, SUCLA2, SUCLG1, SUCLG2, SUDS3, SULT6B1, SUN1, SUPT3H, SURF4, SURF6, SYAP1, SYDE2, SYNCRIP, SYNGR2, SYNJ2BP, SYPL1, SYVN1, SZT2, TACR2, TACR3, TAT, TBC1D22B, TBC1D30, TBC1D32, TBC1D4, TBC1D5, TBK1, TBX21, TCF7, TDP1, TECPR2, TENT5D, TERF2IP, TET1, TET2, TEX261, TFAP4, TFB2M, TFG, TFPI2, TFR2, TGFBI, THOC2, THOP1, THSD7A, TIAM2, TIMCC, TIMM17A, TIMM23, TIMM9, TIMP2, TIPE3, TLCD2, TM4SF4, TM7SF2, TM9SF2, TM9SF3, TM9SF4, TMBIM6, TMCO1, TMED10, TMED2, TMED6, TMEM101, TMEM131, TMEM135, TMEM147, TMEM167A, TMEM183A, TMEM205, TMEM208, TMEM214, TMEM254, TMEM256, TMEM258, TMEM41B, TMEM59, TMEM65, TMEM70, TMEM86B, TMPRSS15, TMSB4X, TMX1, TMX2, TNFRSF21, TNPO2, TOGARAM1, TOM1, TOMM22, TOMM40, TOMM5, TOP1, TOR4A, TP53RK, TPI1, TPMT, TPP2, TPPP3, TRABD2A, TRAF2, TRAM1, TRAM2, TRAP1, TRAPPC5, TRIM36, TRIP11, TSPAN12, TSPAN13, TSPAN31, TSPOAP1, TSR1, TTC14, TTC24, TTC3, TTC38, TTYH2, TTYH3, TUBGCP5, TUFM, TULP1, TULP4, TXN2, TXNDC11, TXNDC12, TXNDC5, TXNIP, TXNL1, UBA5, UBA52, UBALD2, UBE2D3, UBE2QL1, UBIAD1, UBOX5, UBR3, UBXN7, UCP1, UFC1, UFM1, UFSP2, UGGT1, UHRF2, ULK2, UMODL1, UNC13B, UNC13D, UNC79, UNKL, UPB1, UPP1, USO1, USP25, USP32, USP4, USP46, USP8, USPL1, UTP20, VAPB, VAT1, VAV1, VBP1, VCL, VDAC1, VDAC3, VEGFA, VGLL4, VMO1, VMP1, VPS26B, VPS39, VPS41, VPS51, VSTM5, VWA1, VWA5B2, VWA8, WARS1, WBP2, WDR1, WDR45, WDR7, WDR89, WHAMM, WNK1, WNK3, XBP1, XPNPEP2, XPNPEP3, XPO5, XPOT, XRCC6, XRN2, YARS1, YARS2, YIF1B, YIPF4, YPEL1, YTHDF2, YWHAQ, ZDHHC5, ZEB1, ZFPL1, ZFTRAF1, ZFYVE26, ZMPSTE24, ZMYND11, ZNF106, ZNF326, ZNF462, ZNF507, ZNF512, ZNF598, ZNF609, ZNF704, ZNF800, ZNRD2, ZPR1, ZRANB1, ZSWIM5, ZZEF1

Column: 43587_2023_521_MOESM3_ESM.xlsx-Fig_1g-Unnamed_0
Caption: **Source data**  Fig. 1 Statistical source data
Genes (872): AATF, ABAT, ABCB6, ABCD3, ABCE1, ABCF1, ABCF2, ABHD16A, ACACA, ACADM, ACBD3, ACLY, ACO1, ACO2, ACP1, ACP6, ACSBG2, ACVR1B, ADAM22, ADAM32, ADAMTS18, ADK, ADM2, ADRM1, AEBP1, AFG2B, AGBL5, AGPAT5, AGPS, AGTPBP1, AHCY, AIDA, AIFM1, ALDH1L2, ALDH2, ALDH4A1, ALDH6A1, ALDH7A1, ALG2, ALG3, ALG5, ALG8, ALPK1, AMD1, AMER2, AMMECR1, AMT, ANGEL1, ANKIB1, ANKMY2, ANKRD11, ANKRD27, ANKRD6, ANKZF1, ANXA4, AP1B1, AP1G1, AP1M2, AP1S1, AP5Z1, APC2, ARAF, ARCN1, ARF1, ARFGAP1, ARFGAP2, ARHGAP21, ARHGAP9, ARID3B, ARID4B, ARL1, ARL6IP1, ASAH1, ASAH2, ASPG, ASPH, ASXL2, ATAD1, ATAD3A, ATF6B, ATG14, ATG2A, ATOH8, ATP13A1, ATP5F1B, ATP5F1C, ATP5F1D, ATP5F1E, ATP5MC3, ATP5MF, ATP5MK, ATP5PB, ATP5PD, ATP5PF, ATP5PO, ATP6V0A2, ATP9A, ATPAF2, ATRNL1, ATXN7L1, AURKAIP1, AXL, B4GALT7, BACE1, BAZ2B, BCKDHA, BCKDHB, BDH2, BET1, BMP4, BRAF, BRD3, BROX, BTBD8, C1GALT1C1, C1QBP, CAB39L, CAD, CANX, CASP6, CAT, CAV1, CCDC134, CCDC43, CCDC47, CCDC50, CCDC88B, CCDC88C, CCND1, CCNK, CCT6A, CD36, CDC42EP5, CDK5RAP2, CDK5RAP3, CDK9, CELF5, CEP43, CERCAM, CFAP210, CFAP43, CFL2, CHCHD5, CHDH, CHID1, CHP1, CHPT1, CHRNA2, CHSY1, CIAO1, CKAP4, CLCN6, CLPTM1, CLPTM1L, CLTC, CLUH, CMBL, CMC1, CMTM7, CNBP, CNIH1, COG8, COL1A2, COL6A1, COPA, COPB1, COPB2, COPE, COPZ1, COQ4, CPA1, CPB1, CPEB4, CPO, CRAMP1, CREBRF, CRELD2, CROCC, CRTAP, CRTC3, CRY1, CRYZ, CS, CTH, CTNNB1, CUL5, DAD1, DAO, DAXX, DAZAP1, DBT, DDRGK1, DDX10, DDX17, DDX24, DDX3X, DECR1, DECR2, DEDD2, DEF8, DENND4B, DERL1, DERL2, DGAT2, DGKI, DHCR24, DHDDS, DHDH, DHTKD1, DHX30, DISP2, DKC1, DLAT, DLD, DLST, DMAP1, DMGDH, DNAJA2, DNAJA3, DNAJB11, DNAJC2, DNAJC3, DNAJC5G, DOCK10, DOLK, DOP1B, DPAGT1, DPM1, DQX1, DRG2, DSE, DYNC2H1, DYRK3, DZIP1, EBP, EBPL, ECHS1, ECSIT, EDEM1, EEF1G, EEIG1, EIF2S2, EIF3J, EIF4G1, EIF5, EIF5B, ELL2, ELOF1, ELOVL5, EMC6, EMP1, ENDOU, ENO1, ENTPD4, EP300, EPB41, EPRS1, ERAL1, ERGIC1, ERGIC3, ERO1B, ERP27, ERP44, ESD, ETF1, ETFB, EWSR1, EXOSC6, FABP2, FARSA, FASN, FASTKD4, FBN3, FBXO25, FBXO32, FDPS, FEV, FGFR4, FH, FHL3, FICD, FITM2, FKBP11, FKBP2, FLAD1, FLCN, FOSB, FOXRED1, FPGS, FRMPD1, FRY, FTSJ3, FUS, G3BP1, G6PC1, GAB2, GADD45B, GADD45G, GADD45GIP1, GALNT5, GAMT, GANAB, GAREM2, GCAT, GET4, GFM1, GGCX, GIGYF2, GLG1, GLO1, GLRX, GLRX5, GMPPB, GNL3, GNMT, GNPNAT1, GOLGA5, GOLT1B, GOT2, GPATCH2L, GPR146, GPR19, GRPEL1, GSN, GSPT1, GSTZ1, H6PD, HACD2, HACL2, HADHA, HADHB, HDAC9, HDLBP, HEATR6, HLCS, HM13, HPDL, HRAS, HSD17B4, HSD3B7, HSP90B1, HSPA13, HSPA5, HSPA9, HSPB7, HSPD1, HYOU1, ICMT, IDH1, IDH3A, IDI1, IGDCC3, IGFBP4, IGFLR1, IMMT, INSIG1, INTS5, IRF6, IRF7, IRS2, ISOC2, ITGB4, ITPKB, ITPR1, IVD, JMY, KALRN, KANSL3, KAT6B, KIAA1217, KIAA1671, KIDINS220, KLF11, KLF12, KLHDC2, KLHL17, KLHL22, KLHL5, KLHL6, KMT2E, KPNA1, KRTCAP2, KRTCAP3, LAMA2, LARP4, LARS1, LCAT, LCK, LCP2, LCT, LEF1, LENG9, LHPP, LIAS, LIMK2, LLGL1, LMAN1, LMAN2, LMBRD2, LNPEP, LPCAT3, LPL, LRCH4, LRIG1, LRRC28, LRRC59, LTN1, LXN, LYST, MAFB, MAGT1, MAN2A2, MAN2B2, MANF, MAP3K3, MAP4K5, MAPK10, MAPK6, MAST4, MAT2A, MBOAT1, MCFD2, MDGA2, MDH2, MEAK7, MEOX1, MESD, METAP1, MFAP2, MGAT1, MGP, MIA2, MIDEAS, MIGA1, MIMS1, MINK1, MINPP1, MLEC, MLLT10, MMP2, MMUT, MNT, MPDU1, MPHOSPH9, MRM3, MROH1, MRPL15, MRPL17, MRPL19, MRPL21, MRPL27, MRPL28, MRPL35, MRPL40, MRPL54, MRPL9, MRPS15, MRPS16, MRPS21, MRPS22, MRPS25, MRPS33, MRPS34, MTDH, MTMR3, MTMR6, MTRR, MVK, MVP, MYDGF, MYSM1, NALCN, NARF, NARS1, NAT9, NBR1, NCLN, NCOA1, NCOA2, NCOR2, NDUFA1, NDUFA10, NDUFA11, NDUFA12, NDUFA13, NDUFA9, NDUFAB1, NDUFB11, NDUFB2, NDUFB3, NDUFB4, NDUFB5, NDUFB6, NDUFB8, NDUFS2, NDUFS3, NDUFS5, NDUFS7, NELFA, NFIL3, NIFK, NIM1K, NIPA1, NKAIN1, NNT, NOL11, NOLC1, NOP2, NOP56, NPC1L1, NSD3, NSDHL, NUAK1, NUCB2, NUFIP2, NXPE3, NYAP1, OAT, OCIAD1, OGA, OGFOD1, OST4, OSTC, OXNAD1, P3H1, P4HB, PACS1, PAK1, PAX6, PCCA, PCCB, PCDH8, PCK1, PCK2, PCMTD1, PCNX1, PCSK1, PCSK7, PDCD2L, PDCD6, PDHA1, PDHB, PDIA3, PDIA5, PDIA6, PDK3, PDXDC1, PECR, PELO, PERP, PEX3, PFDN1, PGGT1B, PGLYRP2, PGM1, PGP, PGPEP1, PHB1, PHB2, PHF21B, PIGM, PIK3R5, PIP4K2C, PIP4P1, PITPNC1, PLEKHA7, PLIN5, PLPP5, PLTP, PLXNC1, POGLUT1, POU2F1, PPA1, PPAN, PPIB, PPID, PPIL1, PPP1R14B, PPP5C, PPRC1, PRDX5, PREB, PRELID1, PREP, PREX1, PREX2, PRKAG1, PRKAG2, PRKCSH, PRMT1, PRMT5, PRRC1, PRSS48, PSENEN, PSMD6, PSME4, PTGER3, PTGES2, PTPRA, PTPRH, PXMP2, PXMP4, RAB11A, RAB4A, RAB6A, RADIL, RAI1, RANBP10, RASGEF1B, RBBP6, RCN3, RDH10, RENBP, RER1, RETREG2, REXO1, RFX3, RGR, RIPK2, RMDN1, RMDN3, RNF121, RNF144A, RNF24, RNF44, RNLS, RO60, RPL18, RPL22L1, RPL28, RPLP0, RPN2, RPS3A, RRBP1, RSL1D1, RTCB, RTN1, RUFY2, S100A14, SAMM50, SAR1B, SBF2, SC5D, SCCPDH, SCP2, SCYL1, SDF4, SDHB, SDHD, SDR42E1, SEC11A, SEC13, SEC16A, SEC22B, SEC23IP, SEC24A, SEC24C, SEC31A, SEC61B, SEC61G, SEC62, SEL1L, SELENBP1, SELENOI, SERPINH1, SETBP1, SFMBT1, SFT2D3, SFXN1, SFXN2, SGK2, SGTB, SHMT1, SHMT2, SIK2, SIL1, SIX4, SLC10A7, SLC11A2, SLC12A1, SLC16A5, SLC17A9, SLC1A5, SLC25A10, SLC25A11, SLC25A29, SLC25A3, SLC25A33, SLC27A4, SLC2A2, SLC2A6, SLC30A3, SLC30A5, SLC30A7, SLC31A1, SLC33A1, SLC35B1, SLC35B2, SLC35B4, SLC41A1, SLC75A1, SLC9A8, SLIRP, SMAD7, SMARCA4, SMDT1, SMIM5, SND1, SNU13, SNW1, SNX19, SNX7, SOCS3, SOD1, SOD2, SPARC, SPCS1, SPCS3, SPECC1, SPINT1, SPPL2B, SPTBN4, SQLE, SREBF1, SREBF2, SRP14, SRP68, SRP72, SRP9, SRPRA, SRPRB, SRPX, SRSF2, SSB, SSR1, SSR2, SSR3, SSR4, ST18, STARD7, STRN3, STT3A, SUCLA2, SUCLG1, SUCLG2, SUN1, SURF4, SYAP1, SYNCRIP, SYVN1, SZT2, TACR2, TACR3, TBC1D30, TBC1D5, TBK1, TBX21, TENT5D, TET1, TET2, TEX261, TFB2M, TFG, TFR2, THOP1, THSD7A, TIAM2, TIMCC, TIMM17A, TIMM23, TLCD2, TM7SF2, TM9SF2, TM9SF3, TM9SF4, TMBIM6, TMCO1, TMED10, TMED2, TMED6, TMEM101, TMEM135, TMEM147, TMEM167A, TMEM183A, TMEM208, TMEM214, TMEM254, TMEM258, TMEM41B, TMEM70, TMPRSS15, TMX1, TMX2, TNPO2, TOGARAM1, TOMM40, TOP1, TPMT, TPP2, TPPP3, TRABD2A, TRAF2, TRAM1, TRAM2, TRAP1, TRIM36, TRIP11, TSPAN13, TSR1, TTC14, TTC24, TTC38, TUFM, TULP4, TXNDC11, TXNDC5, TXNIP, TXNL1, UBA5, UBALD2, UBE2D3, UFC1, UFSP2, UGGT1, UHRF2, UMODL1, UNC13B, UNC13D, UNC79, UNKL, UPP1, USO1, USP4, USP8, USPL1, UTP20, VAPB, VAV1, VBP1, VCL, VGLL4, VMO1, VMP1, VPS51, VSTM5, VWA5B2, VWA8, WARS1, WHAMM, WNK3, XBP1, XPNPEP2, XPNPEP3, XPO5, XPOT, YARS1, YARS2, YIF1B, YPEL1, YTHDF2, ZDHHC5, ZFPL1, ZNF106, ZNF462, ZNF512, ZNF609, ZNF800, ZNRD2, ZPR1, ZRANB1, ZZEF1

Column: 43587_2023_521_MOESM7_ESM.xlsx-Fig_4g-Unnamed_0
Caption: **Source data**  Fig. 4 Statistical source data
Genes (215): ABCF1, ADAM22, ADAMTS2, ADK, AGPAT2, AHCY, ALDH1L2, ALDH2, ALDH4A1, ALDH7A1, ALG5, AMER2, ANXA4, AP1M2, ARFGAP3, ASAH2, ASNS, ASPHD2, BDH2, BMP1, BMP4, C1QBP, CA4, CAD, CAVIN1, CCT7, CD36, CDK5RAP3, CFAP210, CFL1, CHID1, CHRNA2, CIDEC, CLU, CMTM7, CNTN1, COL6A1, COL6A2, COQ4, CPA1, CPB1, CPEB1, CPO, CPT1B, CTH, CYP27C1, DAO, DAZAP1, DBI, DECR2, DHDH, DHTKD1, DMGDH, DNAJB11, EBPL, EDEM1, EEF1G, EFEMP2, ELL2, ENDOU, EPB41, EPDR1, EPPK1, ERO1B, ERP27, FABP2, FABP6, FGF1, FKBP11, FOSB, FOXRED1, FRY, FSCN1, G6PC1, GAMT, GMPPB, GNAI2, GNMT, GNPNAT1, GPD1, GSPT1, H6PD, HDLBP, HGD, HSD3B7, IGDCC3, IRF6, ITGB4, KALRN, KRTCAP2, KRTCAP3, LARS1, LDHB, LHPP, LIMA1, LIMK2, LMAN1, LMBRD2, MAN2A2, MBOAT1, MCFD2, MFAP2, MFAP4, MGAT1, MMUT, MOGAT1, MPDU1, MRC2, MTDH, NALCN, NCEH1, NFATC2IP, NFIL3, NPC1L1, NUAK1, NYAP1, OAT, ODC1, OLFML1, PCK1, PCSK1, PCYT1A, PDE1B, PDLIM4, PELO, PER2, PGLYRP2, PHB2, PI16, PIGR, PPARA, PPIB, PRSS48, RACK1, RGR, RMDN1, RPL12, RPL22L1, RPL28, RPL34, RPLP0, RPS16, RPS19, RPS27A, RRH, RTCB, RTN1, SDC2, SEC11A, SEC61B, SEL1L, SERPINE2, SH3BGRL3, SHMT1, SHMT2, SLC11A2, SLC1A5, SLC25A29, SLC25A35, SLC30A3, SLC31A1, SLC33A1, SLC75A1, SLC7A10, SLC9A8, SMIM5, SNAP23, SND1, SNU13, SOD2, SPARC, SPINT1, SPTBN4, SREBF2, SRP14, SSR3, STT3A, SUCLG2, SURF6, TACR2, TBC1D22B, TFPI2, TGFBI, TGM2, THOP1, TIMP3, TIPE3, TM6SF2, TMED5, TMED6, TMEM14A, TMEM59, TMEM65, TMPRSS15, TMSB4X, TOR4A, TRAM1, TSPAN13, TTYH2, TUBA1A, UBA5, UFC1, UFSP2, UMODL1, UNC13D, UNC79, VMO1, VSTM5, WARS1, WDR89, WNK3, XBP1, YARS1, YARS2, ZDHHC5
